Paper: PMC5352146
Source: Rummagene, which extracts columns of genes from supplementary tables. Genes are given as human symbols even where the study used another organism, and not in the table's order.

Column: ppat.1006236.s016.xlsx-Sheet1-Gene_symbol
Caption: and their corresponding expression level at each of the time points is provided in **S9 Table**  Transcript expression profiles for genes associated with spliceosome.(XLSX)  Click here for additional data file
Genes (131): AQR, BCAS2, BUD13, BUD31, C9orf78, CACTIN, CCAR1, CCDC12, CD2BP2, CDC40, CDC5L, CDK10, CHERP, CRNKL1, CTNNBL1, CWC22, CWC25, CWC27, DDX23, DDX41, DDX46, DHX15, DHX16, DHX35, DHX8, EFTUD2, EIF4A3, ESS2, FAM32A, FAM50A, FRA10AC1, GPATCH1, GPKOW, HNRNPA1, HNRNPAB, HNRNPC, HSPA8, HTATSF1, IK, ISY1, LENG1, LSM2, LSM3, LSM4, LSM5, LSM6, LSM7, MAGOH, MFAP1, NAA38, NOSIP, PHF5A, PLRG1, PPIE, PPIG, PPIH, PPIL1, PPIL2, PPIL3, PPIL4, PPWD1, PQBP1, PRCC, PRPF18, PRPF19, PRPF3, PRPF31, PRPF38A, PRPF4, PRPF40A, PRPF6, PRPF8, PUF60, RBM10, RBM17, RBM22, RBM25, RBM5, RBM8A, RBMX2, RNF113A, SAP18, SART1, SDE2, SF1, SF3A1, SF3A2, SF3A3, SF3B1, SF3B2, SF3B3, SF3B4, SF3B5, SF3B6, SLU7, SMNDC1, SMU1, SNIP1, SNRNP200, SNRNP40, SNRNP70, SNRPA, SNRPA1, SNRPB, SNRPB2, SNRPC, SNRPD1, SNRPD2, SNRPD3, SNRPE, SNRPF, SNRPG, SNU13, SNW1, SRRM2, STEEP1, SUGP1, SYF2, TFIP11, THRAP3, TXNL4A, U2AF1, U2AF2, U2SURP, USP39, WBP11, WBP4, WDR83, XAB2, ZMAT2, ZNF830
